Paper: PMC6756067
Source: Rummagene, which extracts columns of genes from supplementary tables. Genes are given as human symbols even where the study used another organism, and not in the table's order.

Column: 41375_2018_346_MOESM1_ESM.docx-0-Unnamed_0
Caption: All patients were positive for KIT D8**1**  Supplementary Material
Genes (18): KMT2A, BCOR, CBL, PTPN11, NPM1, RUNX1, U2AF1, JAK2, TP53, TET2, ASXL1, MPL, DNMT3A, EZH2, SETBP1, FLT3, SRSF2, SF3B1
